Gene lists read by software from the paper's tables and supplementary files (Rummagene). Names were converted to human gene symbols, whatever the organism studied; row order is not kept.

Genes (45): TCN1, INMT, CA4, SCGB1A1, UBE2T, CGNL1, TNNC1, COL1A1, GPC3, FCN3, SOSTDC1, CYP4B1, ADH1B, MAMDC2, FAM107A, VIPR1, PRG4, TUBB3, CAV2, SLC6A4, SFTPC, CCNB2, GPX3, TCF21, TOP2A, SLC2A1, CLDN18, SPOCK2, ASPM, ABI3BP, FHL1, TSPAN7, CDC20, GIMAP8, MFAP4, CLIC5, PGC, TEK, ADH1A, PECAM1, PCP4, S100P, HIGD1B, FMO2, AGER
Column: Table_4.xlsx-Supplementary_Table_4_v1-id
Caption: 45 DEGs that were notably related to the OS of patients were screened out (**Supplementary Table 4**)  Results of univariate Cox regression analysis  Click here for additional data file

Genes (15): CYP4B1, COL1A1, VIPR1, CAV2, FMO2, TUBB3, TSPAN7, SFTPC, S100P, ASPM, SPOCK2, PCP4, ADH1A, SCGB1A1, TCN1
Column: Table_5.xlsx-Supplementary_Table_5_v1-GPX3
Caption: cross-validation that 16 DEGs could achieve a better effect in the model (Figure 4B; **Supplementary Table 5**)  Results of LASSO regression analysis  Click here for additional data file

Paper: PMC8100590
